Paper: PMC10999435
Gene lists read by software from the paper's tables and supplementary files (Rummagene). Names were converted to human gene symbols, whatever the organism studied; row order is not kept.

Column: 41598_2024_Article_58020.nxml-Table_1-Gene_name
Genes (6): SACK1A SEC61G MAPK1IP1L IRX5 GPR37 EDA2R

Column: 41598_2024_58020_MOESM3_ESM.pdf-0-Unnamed_2
Genes (6): IRX5 IVD TK1 KRAS GPR37 SEC61G
